Paper: PMC10510152
Source: Rummagene, which extracts columns of genes from supplementary tables. Genes are given as human symbols even where the study used another organism, and not in the table's order.

Column: 13075_2023_3171_MOESM1_ESM.docx-0-Gene
Caption: A total of **1**  Additional file 1: Supplementary Table 1. Susceptibility genes of primary Sjögren’s syndrome-associated pulmonary arterial hypertension identified by whole genome sequencing
Genes (128): INPPL1, EPB41L4A, FLG, NOTCH3, DDX41, IFT122, SPINK1, SPAG9, VPS54, POLR1C, SPTLC2, GIGYF2, ATP11B, NPHP4, ITK, FZD10, POSTN, FMO3, ATP1A3, CLIC6, KRT81, RELN, SLC25A38, BSND, PDE2A, LAMC3, BMP4, MUTYH, WRN, LIPC, OPA3, ERCC2, GJB4, KIAA0586, CLPP, ILDR1, HEXA, SLC26A4, FKRP, SERPINB7, KIF1B, ABCC6, SLC14A1, AQP5, SHANK3, SLC5A5, AGL, KAT2B, PDE11A, BLTP3B, GCDH, SAMHD1, EYS, SLC12A3, MMACHC, BCR, IDH1, COL12A1, CYP27A1, GABRB3, ACADS, CRYGS, TUBB1, SOHLH1, PEX1, DLL3, KPNA4, SLC26A8, HEXB, SLC34A2, TAT, FMN2, ADAMTS13, TMEM67, LARS2, FBXL4, ERCC5, ENO3, FUT2, TNNI3, TALDO1, ASPM, TPMT, LIPH, INVS, DPYS, DNAAF1, DNAH8, SPART, ACTN2, DYSF, ADCY6, TGM1, BAP1, MYO3A, TTN, LIPA, ZNG1B, ATIC, NPR2, DNAJC2, FANCE, DMGDH, SBDS, WWP1, DUOXA2, FIG4, PRPF8, CRB1, CRB2, MLH1, PCDH15, MYOC, RAPGEF5, ATOSA, SARS2, ADAMTS19, GET4, VPS13B, SLC22A5, ATP7A, GJB2, SCAF4, ALDH6A1, BRWD1, BBS7, GALK1, PRKRA

Column: 13075_2023_Article_3171.nxml--Gene
Caption: in patient(s) with family history were confirmed in the Sanger sequencing. A total of **2**  Pathogenicity prediction of variants using bioinformatics toolFLGBCRGIGYF2ITKSLC26A4
Genes (5): FLG, GIGYF2, SLC26A4, ITK, BCR
